Source: Rummagene, which extracts columns of genes from supplementary tables. Genes are given as human symbols even where the study used another organism, and not in the table's order.

Genes (21): ABCB11 ABCB4 APOA1 BAAT CYP7A1 CYP8B1 DIO2 FABP6 FAS G6PC1 LPL PCK2 PLTP SCARB1 SDC1 SLC10A1 SLC10A2 SLC27A5 SULT2A1 UGT2B4 VLDLR
Column: fendo-13-1011994.pdf-2-Unnamed_0

Paper: PMC9747777
